Paper: PMC12504162 (part 2 of 2)
Gene lists read by software from the paper's tables and supplementary files (Rummagene). Names were converted to human gene symbols, whatever the organism studied; row order is not kept.

Column: 18_2025_5887_MOESM2_ESM.xlsx-totalunion_targets-target_symbol
Genes (1311): AASS, ABAT, ABCB10, ABCC1, ABCC12, ABHD12, ABHD13, ABHD17C, ABHD2, ABL2, ABRAXAS2, ACKR3, ACLY, ACOT11, ACTR3, ACTR6, ACVR1B, ACYP2, ADAMTS6, ADCY1, ADD3, ADGRF1, ADGRG2, ADGRL3, ADNP2, ADO, AFDN, AFF1, AFF2, AFF4, AIDA, AIMP1, AK7, AKAP10, AKAP6, AKNAD1, ALCAM, ALDH1A1, ALDH1L2, ALG6, ANGPTL5, ANK1, ANK2, ANKIB1, ANKK1, ANKLE1, ANKRD18A, ANKRD18B, ANKRD34B, ANO3, ANXA1, ANXA4, AOPEP, APBB1IP, APPBP2, AQP11, AQP4, ARHGAP18, ARHGAP32, ARHGDIA, ARHGEF12, ARHGEF2, ARHGEF38, ARID2, ARID5B, ARIH2, ARK2C, ARL13B, ARMCX4, ARNT, ARSB, AS3MT, ASF1A, ASXL3, ATAD1, ATG3, ATG5, ATP11C, ATP1B3, ATP2B4, ATP5MG, ATP6V1E2, ATP8A1, ATPAF1, ATRNL1, ATRX, ATXN7L1, AVPR1A, B3GAT2, B3GLCT, B3GNT9, BAAT, BACE1, BCAS1, BCAT1, BCKDHB, BCL2L1, BCL2L2, BCL6, BCOR, BEND2, BEND3, BICD1, BICRAL, BIRC3, BLTP3A, BLTP3B, BOD1L1, BOLL, BPIFB2, BPIFB3, BRD10, BRWD1, BRWD3, BTAF1, BTBD7, BTBD9, BTG4, BTLA, BTN3A1, BTRC, C17orf100, C17orf58, C17orf75, C18orf63, C1orf21, C2CD2, C2CD3, C2orf66, C5orf24, C5orf47, C5orf63, C6orf120, CA12, CACHD1, CACNA1D, CACNA2D1, CACYBP, CADM1, CADM2, CADPS, CALB1, CALCA, CALCR, CAMK1G, CAMTA1, CAND1, CAPRIN1, CARF, CASK, CASR, CBLL1, CBX1, CBX6, CCAR1, CCDC102B, CCDC152, CCDC38, CCDC50, CCDC62, CCDC88A, CCDC91, CCL18, CCNC, CCNDBP1, CCNL1, CD200, CD38, CDC123, CDH13, CDH22, CDH8, CDK16, CDK17, CDK5R2, CDKL4, CELF2, CELF6, CELSR1, CENPQ, CEP104, CEP135, CEP350, CFAP298, CFAP54, CFAP61, CFAP68, CFDP1, CGGBP1, CH25H, CHD1, CHEK1, CHKB, CHN1, CHORDC1, CHPT1, CHUK, CILK1, CLDND1, CLEC2D, CLEC5A, CLTCL1, CMIP, CMTM1, CNIH1, CNIH4, CNKSR2, CNOT2, CNOT9, CNTN3, CNTN6, CNTNAP1, CNTNAP5, COBLL1, COIL, COL1A2, COL4A1, COL4A3, COL6A5, COP1, COPS2, COQ10B, COX6C, COX7A2L, CPEB2, CPEB4, CPLX1, CPLX2, CPPED1, CRAMP1, CREB1, CREBL2, CREBRF, CRISP2, CSGALNACT2, CSMD1, CSMD3, CSNK1A1L, CSNK1G1, CSNK1G2, CSNK2A1, CSNK2A2, CSPP1, CSRNP1, CTDSPL2, CTNNA1, CTNND2, CTXN2, CUL2, CUL5, CYBC1, CYGB, CYP2J2, DACH2, DAG1, DAND5, DAZ1, DAZAP2, DCAF16, DCAF8L1, DCP2, DCTN3, DCTN4, DCUN1D1, DCUN1D4, DDHD2, DDX3X, DDX52, DECR1, DEF6, DENND1B, DENND6A, DEPDC1B, DEPP1, DGKH, DHDDS, DHH, DHODH, DHRSX, DIDO1, DIPK2B, DIS3L, DIXDC1, DLGAP1, DLX5, DMTF1, DNAJA2, DNAJB12, DNAJC6, DNER, DNM3, DOCK9, DOK6, DPF1, DPPA4, DPY30, DSEL, DSG3, DTNA, DYNAP, DYRK2, E2F5, EBF1, EBPL, EDA, EDEM3, EEF1AKMT2, EFCAB14, EGR2, EIF2AK1, EIF2AK2, EIF2AK4, EIF3A, EIF3F, EIF3J, EIF3M, EIF4E2, EIF4E3, ELAPOR1, ELAVL2, ELK3, ELL2, ELOA, ELOA2, ELOVL6, EMC2, EML1, EN1, ENC1, ENPP3, ENTPD1, ENTPD5, EPB41L3, EPHA5, EPHA7, ERBB3, ERBB4, ERC2, ESCO1, ESRRG, ETF1, ETNK1, ETS1, ETV1, ETV5, EVX2, EXOC5, EXPH5, EYA4, F11, FAM120A, FAM169A, FAM177A1, FAM181A, FAM227B, FAM78B, FAM9C, FARP1, FBLN5, FBN2, FBXL2, FBXL3, FBXO28, FBXO30, FBXO36, FBXO48, FBXW11, FBXW7, FCF1, FCHO2, FDXACB1, FEM1C, FER, FERMT2, FGB, FGF10, FIRRM, FKBP10, FKBP9, FKTN, FLNB, FLRT3, FLVCR2, FMNL2, FMR1, FNBP1L, FNDC3B, FOCAD, FOXA1, FOXF1, FOXN3, FOXO3, FOXP2, FREM1, FREM2, FRMPD4, FSIP2, FSTL5, FTO, FUNDC2, FYRD1, FZD7, GAB1, GABRA4, GABRB1, GABRG2, GADD45A, GALNT15, GALNTL5, GALNTL6, GANAB, GANC, GAPVD1, GARIN1B, GARIN6, GARRE1, GAS7, GASK1B, GATAD1, GBA2, GBP2, GBP5, GJA3, GLA, GLB1, GLRA2, GLRA3, GLS, GLT8D1, GNAI1, GNG12, GNPDA2, GNPTAB, GOPC, GOSR1, GPAM, GPATCH2, GPATCH2L, GPBP1, GPHN, GPNMB, GPR158, GPR179, GPR75-ASB3, GPRASP3, GRAP2, GRB14, GRIA4, GRID2, GRIN2A, GRIN3A, GSE1, GSTM2, GTF2A1, GTF2A1L, GTF2A2, GTF3C2, GTPBP10, GUCY1A2, GYPE, H2AJ, H2AZ1, H2BW1, H2BW2, H3-3A, HAPLN1, HAPLN4, HAPSTR1, HBD, HBP1, HBS1L, HCN1, HDAC1, HDAC8, HDGFL3, HECTD2, HECW1, HECW2, HELB, HELZ, HEMGN, HEXB, HIC1, HIC2, HIF3A, HINT3, HLTF, HMGB2, HNF1B, HNRNPH2, HNRNPU, HOOK1, HOXA11, HOXC5, HOXD3, HS2ST1, HSD11B1, HSF2, HSPA5, ICA1L, IFT57, IGF2BP1, IGF2BP3, IGSF11, IKBKG, IL1RAP, IL20RA, IL33, IL5RA, IMPA1, IMPG1, INA, INO80, INO80C, INPP4B, IPO9, IRAG1, IRAG2, IREB2, ITGAD, ITPRID2, JADE1, JAG1, JAKMIP2, JAKMIP3, KAT2B, KBTBD3, KBTBD6, KCNAB3, KCND2, KCNJ6, KCNK1, KCNK2, KCNMA1, KCNQ5, KCTD11, KCTD12, KCTD6, KDM4B, KDM7A, KDSR, KHDC4, KIAA1549L, KIAA1958, KIF13B, KIF1C, KIF23, KIF2A, KIF3B, KIZ, KLF12, KLF3, KLF4, KLF6, KLF7, KLHL24, KLRK1, KMT2A, KMT2C, KNL1, KPNA1, KPNA3, KPNA4, KPNB1, KRABD5, KRAS, LARP4, LATS2, LAX1, LCA5, LDAH, LEPROTL1, LGALSL, LIFR, LIMD2, LIN54, LMO7, LMTK2, LMX1A, LONP2, LOXHD1, LRATD1, LRIG1, LRP11, LRP6, LRR1, LRRC7, LRRC8B, LRRIQ3, LRRTM2, LSM14A, LTBP2, LYPD1, LYST, MACO1, MAEA, MAGEB2, MAMDC2, MAP2, MAP2K4, MAP4K2, MAP7D2, MAP9, MAPK1, MAPRE2, MARCHF11, MARCKS, MATN3, MAU2, MBNL1, MBNL2, MBNL3, MCCC2, MCIDAS, MCL1, MCM4, MCMBP, MCPH1, MCUB, MDFIC, MECP2, MED13, MED13L, MEGF10, MEIS2, MEX3B, MEX3C, MICAL2, MIER2, MIPOL1, MIS12, MIS18BP1, MMAA, MMEL1, MMP12, MMP16, MOB1B, MON2, MORC3, MOSPD2, MPC2, MPPED2, MS4A6A, MS4A8, MSI2, MSMO1, MTDH, MTERF1, MTMR12, MTMR3, MTO1, MTPN, MTRF1, MTRFR, MTUS1, MTX3, MUC15, MUC16, MXI1, MYEF2, MYF5, MYL12A, MYNN, MYO5B, MYRIP, MZT1, N4BP2L1, NAA15, NAA30, NAMPT, NAV2, NBN, NCOA1, NCOR1, NDFIP2, NDST2, NECAB1, NECAP1, NEDD8, NEFM, NEGR1, NEK3, NET1, NEUROD1, NEUROD4, NF1, NFAT5, NFATC1, NHLH2, NHSL2, NIBAN1, NKTR, NKX2-4, NMI, NPAS2, NPC1, NPHP1, NPTX1, NR1D2, NR2F2, NR3C2, NR4A3, NRG1, NRG4, NRXN1, NSD3, NT5C1B, NT5E, NTN4, NTNG1, NUBPL, NUDCD2, NUDT16, NUDT5, NUFIP2, NUP42, OCRL, ODAM, ODF2L, OLFM1, OPRPN, OSBP, OSBPL6, OSER1, OSGEP, OSGEPL1, OSR1, OTUD7B, OTULIN, PABIR2, PACRG, PACSIN1, PALLD, PALM2AKAP2, PALMD, PALS1, PAPOLG, PAQR5, PATE4, PAWR, PAX6, PAX9, PBX3, PCDH11X, PCDH17, PCDH18, PCDH9, PCDHAC1, PCDHB11, PCMT1, PCMTD2, PCNX3, PCYT1B, PDE10A, PDE1B, PDE3A, PDE4D, PDHA1, PDHB, PDIA3, PDIK1L, PDLIM5, PDP1, PDS5A, PDS5B, PDXDC1, PDZD11, PDZD2, PELI2, PENK, PEX5L, PFN2, PGAP1, PGM2L1, PHACTR1, PHF20L1, PHF3, PHF6, PHKB, PHLDB2, PHOSPHO1, PHYHIPL, PI15, PI4K2B, PIAS2, PIGH, PIGK, PIGP, PIGW, PIK3R1, PIK3R2, PIP4K2B, PIP5K1B, PITPNM2, PITX1, PJA2, PKD2, PKD2L2, PKHD1, PLAC8, PLAG1, PLCB1, PLCXD3, PLCZ1, PLPPR4, PLPPR5, PLXDC2, PM20D1, POF1B, POGLUT1, POGZ, POLR1F, PON1, POU3F1, POU6F2, PPFIA1, PPFIA2, PPIL1, PPM1A, PPM1B, PPM1L, PPP1CB, PPP1R11, PPP1R12A, PPP1R12C, PPP1R1C, PPP1R8, PPP1R9B, PPP2CA, PPP3CA, PPP3R1, PPP4C, PRDM12, PRDM16, PRDX2, PRKCQ, PRKD3, PRKX, PROS1, PRP4K, PRPF19, PRPF40A, PRRX1, PRSS12, PSIP1, PSKH1, PSMA1, PSMF1, PSRC1, PTAR1, PTBP3, PTCH2, PTEN, PTER, PTHLH, PTMA, PTP4A1, PTPN1, PTPN4, PTPRB, PTPRD, PTPRQ, PTTG1IP, PUM1, PURB, QKI, RAB30, RAB39B, RAB3IP, RAB40A, RAB5A, RAB8B, RABEPK, RABIF, RABL6, RALA, RALGPS2, RAP1GDS1, RAP2A, RAP2B, RAPGEFL1, RASEF, RAVER2, RB1, RBFOX1, RBFOX2, RBL2, RBM46, RBM47, RBPJ, RCAN2, REV3L, RFX3, RFX4, RFX6, RHEB, RHOBTB1, RHOH, RIC8B, RICTOR, RIMOC1, RIMS1, RIOX2, RITA1, RLIM, RNF11, RNF180, RNF217, ROBO1, ROCK1, ROCK2, ROMO1, RORA, RORB, ROS1, RPE, RPGRIP1, RPL10, RPL3L, RPL41, RPS6KA3, RPS6KB1, RSPO3, RTKN2, RTL8B, RTL9, RTN1, RTRAF, RUNX1T1, RUNX2, RXFP1, RYBP, RYK, SANBR, SAP130, SAR1B, SASH1, SATB1, SCAMP5, SCGB1C1, SCGB2A2, SCN1A, SCN2A, SCN2B, SCN9A, SDHC, SEC11C, SEC14L1, SEC23IP, SEC24A, SEC24D, SEC63, SELENOI, SELENOP, SEPTIN8, SERTAD2, SESN3, SESTD1, SETD1B, SETD5, SGCD, SGTB, SH2D2A, SH3BP4, SH3D19, SH3PXD2A, SHANK2, SHPRH, SIGLEC10, SIGMAR1, SIKE1, SIPA1L2, SIRT2, SIX1, SKIDA1, SKIL, SLAIN1, SLAMF7, SLC10A4, SLC13A3, SLC20A1, SLC20A2, SLC22A15, SLC22A25, SLC25A36, SLC25A40, SLC28A3, SLC2A12, SLC2A13, SLC30A7, SLC33A1, SLC35D3, SLC35G1, SLC36A2, SLC4A1AP, SLC6A8, SLC71A1, SLC7A14, SLCO4C1, SLITRK6, SMAD5, SMC1A, SMG7, SMIM13, SMO, SMURF2, SNIP1, SNTB1, SNTB2, SNTG1, SNX10, SNX13, SNX16, SOCS6, SOD2, SON, SOX2, SP1, SP3, SPAG9, SPARC, SPATA17, SPOCK3, SPOPL, SQLE, SRD5A1, SRGAP1, SRP72, SRPK1, SRPK2, SRPX, SRR, SRSF3, SRSF5, SS18, SS18L2, SSR2, SSTR2, SSX2IP, ST13, ST8SIA2, STAG2, STAMBP, STARD13, STAT6, STC1, STK24, STK26, STK3, STK40, STON1-GTF2A1L, STX17, STXBP4, STXBP5L, STYX, SUFU, SULT2A1, SUPT20H, SYPL1, SYS1, SYT11, TAB2, TAB3, TAF13, TAF15, TAF4, TAFA2, TANC1, TAOK3, TBC1D15, TBC1D19, TBC1D8B, TBL1XR1, TBR1, TCHH, TCP1, TENT5A, TEX261, TFAM, TFAP2A, TFAP2B, TGFB2, TGIF1, THAP11, THAP9, THBD, THBS4, THEMIS2, TIA1, TIGAR, TIMM17A, TIMM21, TINAG, TINF2, TJP1, TJP2, TLE4, TMC8, TMED2, TMEFF2, TMEM117, TMEM17, TMEM182, TMEM183A, TMEM184C, TMEM212, TMEM236, TMEM248, TMEM260, TMEM35B, TMEM38B, TMEM50B, TMEM70, TMEM86A, TMLHE, TMX1, TNFSF8, TNPO1, TNR, TNRC6A, TP63, TRA2B, TRAF3IP2, TRAF4, TRAF6, TRDN, TRIM2, TRIM24, TRIQK, TRMT11, TRMT1L, TRPC1, TRPM3, TRUB1, TSBP1, TSPAN2, TTBK2, TTC13, TTC14, TTC22, TTL, TTN, TTYH3, TUSC2, TWF1, TWIST1, TXNDC2, TXNL1, UBE2B, UBE2W, UBE3B, UBE4B, UBQLN3, UBR3, UBTD2, UBXN1, UHMK1, UNC13A, UNC13C, UNC79, URI1, USP15, USP3, USP42, USP45, USP6NL, USP8, UTP11, UTRN, UXS1, VAMP2, VCF2, VIL1, VLDLR, VPS26A, VPS41, VTI1A, VWA3B, VWA8, WAC, WASF3, WASHC4, WDR19, WDR26, WDR44, WDR89, WIPI1, WNK3, WSB2, WSCD2, WTAP, WWC2, WWTR1, XCL1, XIAP, XPO4, XPO7, XPOT, XPR1, YAF2, YKT6, ZBTB10, ZBTB14, ZBTB32, ZBTB34, ZBTB40, ZBTB49, ZC3H12B, ZC3HC1, ZCCHC14, ZCCHC2, ZCCHC24, ZDBF2, ZDHHC13, ZDHHC17, ZEB1, ZFAND5, ZFC3H1, ZFP62, ZFX, ZIC1, ZIC2, ZIK1, ZMAT3, ZMYM1, ZMYM4, ZMYND11, ZNF10, ZNF106, ZNF112, ZNF12, ZNF16, ZNF160, ZNF180, ZNF182, ZNF208, ZNF217, ZNF226, ZNF227, ZNF233, ZNF234, ZNF235, ZNF267, ZNF268, ZNF273, ZNF28, ZNF280B, ZNF285, ZNF287, ZNF318, ZNF326, ZNF333, ZNF33A, ZNF33B, ZNF354C, ZNF362, ZNF415, ZNF420, ZNF431, ZNF432, ZNF433, ZNF445, ZNF45, ZNF468, ZNF493, ZNF512, ZNF512B, ZNF518A, ZNF521, ZNF525, ZNF527, ZNF529, ZNF559, ZNF567, ZNF582, ZNF583, ZNF585A, ZNF585B, ZNF594, ZNF600, ZNF609, ZNF614, ZNF616, ZNF618, ZNF626, ZNF629, ZNF654, ZNF655, ZNF669, ZNF677, ZNF695, ZNF701, ZNF711, ZNF750, ZNF76, ZNF765, ZNF780B, ZNF792, ZNF813, ZNF83, ZNF84, ZNF846, ZNF879, ZNF92, ZNRF2, ZRANB1, ZSCAN29, ZW10, ZWILCH, ZXDC, ZZZ3

Column: 18_2025_5887_MOESM3_ESM.xlsx-bmp_related_genes-SYMBOL
Genes (13): CTDSPL2, DAND5, DLX5, FSTL5, PPM1A, RBPJ, RUNX2, SKIL, SMAD5, SMURF2, TFAP2B, USP15, XIAP

Column: 18_2025_5887_MOESM3_ESM.xlsx-bone_related_genes-SYMBOL
Genes (29): BCOR, CALCA, CD38, COL1A2, DHDDS, DLX5, FBN2, FBXW7, FOXN3, FREM1, HOXA11, IL20RA, MCPH1, MMP16, NF1, OSR1, PHOSPHO1, PTHLH, RUNX2, SLC20A2, SMAD5, SNX10, SRD5A1, STC1, TFAP2A, TMEM38B, TRAF6, TWIST1, ZBTB40

Column: 18_2025_5887_MOESM3_ESM.xlsx-ossif_related_genes-SYMBOL
Genes (44): ASF1A, BCOR, CALCA, CALCR, CASR, CLEC5A, COL1A2, DHH, DLX5, EGR2, FBN2, FERMT2, HEMGN, HNRNPU, JAG1, MAPK1, MMP16, MYF5, NF1, OSR1, PENK, PHOSPHO1, PPP3CA, PTEN, PTHLH, PTPRB, RBPJ, RORB, RUNX2, SLC20A2, SMAD5, SMO, SNX10, SOX2, SP3, STC1, SUFU, TFAP2A, TMEM38B, TP63, TRAF6, TWIST1, WWTR1, ZBTB40

Column: 18_2025_5887_MOESM3_ESM.xlsx-osteo_related_genes-SYMBOL
Genes (42): ASF1A, CALCA, CALCR, CHUK, CLEC5A, CREB1, DHH, DLX5, EIF2AK2, FBN2, FBXW7, FERMT2, HEMGN, HNRNPU, IKBKG, IREB2, JAG1, MAPK1, NF1, NFATC1, PENK, PIK3R1, PIK3R2, PPP3CA, PPP3R1, PTEN, PTHLH, PTPRB, RORB, RUNX2, SH3PXD2A, SMAD5, SMO, SNX10, SOX2, SUFU, TAB2, TGFB2, TP63, TRAF6, TWIST1, WWTR1

Column: 18_2025_5887_MOESM3_ESM.xlsx-skelet_related_genes-SYMBOL
Genes (161): ABHD17C, ABL2, ACTR3, ADD3, ANK2, ANXA1, ARHGAP18, ARHGEF12, ARHGEF2, ARID5B, ATG5, ATP1B3, BICD1, C2CD3, CCDC38, CCDC88A, CELSR1, CEP350, CHUK, CNTNAP1, COL1A2, COL4A1, COL4A3, COL6A5, COPS2, CSRNP1, DAG1, DCTN3, DIXDC1, DLX5, DNER, DTNA, EGR2, EML1, EPB41L3, EPHA5, EXOC5, FARP1, FBN2, FBXW11, FER, FERMT2, FGF10, FLNB, FMNL2, FNBP1L, FOXN3, FREM1, FZD7, GBA2, GNAI1, GNG12, GSTM2, HDGFL3, HNRNPU, HOOK1, HOXA11, HOXC5, HOXD3, IFT57, INA, ITGAD, KAT2B, KIF13B, KIF1C, KIF23, KIF2A, KIF3B, KLHL24, KPNA1, KPNB1, KRAS, LCA5, LSM14A, MAP2, MAP9, MAPK1, MAPRE2, MCPH1, MECP2, MEGF10, MMP16, MTMR3, MTPN, MYF5, MYL12A, MYO5B, MZT1, NEFM, NEGR1, NF1, NFATC1, NR1D2, NR2F2, ODAM, OSR1, PAX6, PDLIM5, PFN2, PHLDB2, PHOSPHO1, PIK3R1, PIK3R2, PIP4K2B, PIP5K1B, PITX1, PKHD1, PPFIA1, PPFIA2, PPP1CB, PPP1R12A, PPP1R12C, PPP1R9B, PPP3CA, PRRX1, PSRC1, RALA, RB1, RICTOR, ROCK1, ROCK2, RPS6KB1, RUNX2, RYK, SGCD, SIRT2, SIX1, SKIL, SLAIN1, SMC1A, SMO, SNTB1, SNTB2, SNX10, SON, SP3, SSX2IP, STAG2, STAMBP, STC1, STK3, TCHH, TFAP2A, TGFB2, THBS4, TJP1, TMEFF2, TMEM182, TP63, TTBK2, TTN, TWF1, TWIST1, USP8, VIL1, VTI1A, WASF3, WDR19, ZEB1, ZFAND5, ZW10

Column: 18_2025_5887_MOESM3_ESM.xlsx-tgf_related_genes-SYMBOL
Genes (14): ACVR1B, E2F5, HDAC1, MAPK1, NCOR1, PPP2CA, ROCK1, RPS6KB1, SKIL, SMAD5, SMURF2, SP1, TGFB2, TGIF1

Column: 18_2025_5887_MOESM3_ESM.xlsx-wnt_related_genes-SYMBOL
Genes (52): BTRC, CACYBP, CELSR1, CSNK1A1L, CSNK1G1, CSNK1G2, CSNK2A1, CSNK2A2, CTNND2, DDX3X, DEPDC1B, DIXDC1, DLX5, EDA, FBXW11, FERMT2, FGF10, FOXO3, FZD7, HBP1, HDAC1, HECW1, HIC1, HNF1B, KLF4, KPNA1, LATS2, LRP6, MDFIC, NFATC1, PKD2, PLCB1, PPM1A, PPM1B, PPP3CA, PPP3R1, PTEN, RAB5A, RBPJ, ROCK2, RSPO3, RYK, SMURF2, SOX2, STK3, TBL1XR1, TLE4, UBE2B, USP8, WWTR1, XIAP, ZRANB1
